Source: Rummagene, which extracts columns of genes from supplementary tables. Genes are given as human symbols even where the study used another organism, and not in the table's order.

Genes (5): CST1, AKT1, GAPDH, BRD9, FOXP1
Column: 41434_2024_Article_488.nxml-Table_1-Antibody

Paper: PMC11576511
